Paper: PMC11283004
Gene lists read by software from the paper's tables and supplementary files (Rummagene). Names were converted to human gene symbols, whatever the organism studied; row order is not kept.

Column: mmc2.xlsx-Table_S2-Unnamed_1
Genes (1620): MINDY1 CPA3 EVI2B GLTP CLDN1 MYC ATP5IF1 DPM3 TMEM35A SEMA3E CDKN2B SPOCK3 LARGE2 KCNE4 MYL6B NQO1 JUND MRM2 PMEPA1 TRERF1 ATP23 CFAP90 TMEM273 CAVIN3 ZNF750 PTCHD4 DMAC2 C1orf198 RPS17 KITLG SPOCD1 MMP1 SIGLEC1 AKR1C2 RNF213 GPI PSMB6 MT-CO2 SLC60A2 FOXQ1 RUSF1 PTHLH CYP1B1 BEND7 PYCR1 CSF1 ZNF254 UTP11 SWI5 CFAP68 TKT DIABLO BOLA3 ABLIM1 ACP5 ANKHD1-EIF4EBP3 SLC20A2 HLA-DRA BABAM2 TMEM176A GBP1 SLC7A7 WASHC3 ECE2 GPD1 FAM241A RABEP2 RACK1 SGK3 REG4 CNOT9 RNASEK ETFRF1 CCNQ TSPOAP1 SLC5A1 C1R TRIM16 PABPC4 RNF19B MSMB TSLIG2 SERPINA1 FAM241B GRP ESPN ALYREF ERG28 DENND2C ATP2A3 ZG16B PARVB ICAM5 RBP4 LYPD2 DEFB4B SYT8 LAYN TFPI2 TRIM29 CCDC163 CD81 NEK6 HCST SERPING1 MLPH CEBPZOS ADM LY86 ACOT1 TPSAB1 TZMP1 H2AJ MISFA H4C3 CDH26 NDUFS2 SUSD6 CCAR1 FAM135A PYCR3 NAXD NOP53 CLCA4 SLC19A3 SLC11A1 KRT14 HIKESHI IGFBP4 ATP5MJ PPP1R1B FGGY ALKBH6 ABI3BP EFEMP1 LIG3 COX6C BORCS7 SLC9A3 NIP7 MT-ND4L CTSL ADH1A BRD3OS SLA COL9A2 MAK16 TIMM29 AHNAK2 SETD6 CCK ZMAT4 NSD3 TRIM69 MATCAP1 N4BP3 SECISBP2 LARGE1 SMARCD3 ABCB9 COL1A1 OLFM4 DNAJC22 ZNF37A HYI MIGA2 KCND2 TEDC2 FST CD68 OTULINL LGALSL GALNT4 ABHD5 LCN2 CCL15 GZMA CYBC1 PERP LILRB1 PSCA LRRC4 MFN2 PKD2L1 NDUFA3 PRUNE1 EREG DGLUCY SELENOW IER5 JAML MUCL1 RBM27 MT-ATP6 PCNX1 GPA33 KLHL27 STAC PLXNA2 MARCO HLA-DOA MYDGF RIOX2 DCHS1 GPSM2 CCN1 MT-ND4 CPLANE1 WASHC4 PRB2 KIF13A ASPSCR1 AMT SCGB1A1 TP53BP2 GLRX2 VAV2 COL17A1 LRRC31 PPP4R3A ANKRD13A LAMC2 HPGD ARPC5 SLC9B2 SLC16A13 TMEM37 SPRR1B MS4A7 SET HNMT MEI1 POFUT2 SPRR2D ADAMTS10 TRAPPC2L SACK1D KDR UBE2V1 PRH1 FAM177B ZC3HAV1 COL3A1 GDA MACO1 SMURF2 NECTIN3 CXCL5 CYBA REX1BD HBA2 ICAM1 C15orf61 PDHB CLN6 LPGAT1 FAM20A HYOU1 SELENOO SPDEF NUP58 EEF1G NUPR1 SRD5A3 INTS13 CYB5R2 ARMCX2 RTKN2 SEL1L ZBTB20 SPRR2F CAPN13 MT-ND6 CROT ANKRD49 CST4 VPS35L SELENOF SHLD3 PRSS12 ITGA8 BMP2K GATA6 TPD52L1 XAF1 ATP5MC2 PSMD10 DYNLT5 AKR1B10 C6orf58 DOK1 PROM1 KLF2 ADRB2 NAA80 AFG3L2 GGT6 ATG9A A2ML1 TNFRSF19 PEG3 XPOT PML CYP24A1 CEMIP2 H4C11 THSD7A APOL6 LMF2 EXPH5 SYCE1L INPP5D FKBP11 ACVR2B TENT5A OSCAR GPRC5A KHDC4 PTGES NPDC1 NABP1 GOLGB1 MRE11 TENT4B C19orf33 CCL26 SMIM10L1 DECR1 TREM1 DPYSL3 RHOV SSH1 XRN1 GALNT1 LPL C1orf162 UGT1A7 METRN CRIP1 ATP10A IFFO2 MGP KCNC1 KDM6B OPN3 CBX4 TBC1D24 MIPEP ELP1 SEC14L1 BBLN POSTN SIRT1 IRAG2 TM7SF2 ARHGAP42 SERPINB5 SP110 SNX33 MPC2 PHYH MT-CYB UBE2Z CSTA AIF1 CAPNS2 TFPI ARHGAP40 MT-CO1 C4orf36 LAGE3 BAALC C11orf96 EMP1 S100A4 SPN ABCA2 GSDME LRMDA HEXD MT-ND5 PHACTR3 ALDH3A1 SGSM2 GPM6A ATP5MF YJU2 DMRTC1B UPF2 INSIG1 COX17 SULT2B1 COQ8B CXCL9 ZFPL1 WASHC1 TRNP1 PLPP5 HEXB TMEM268 MNDA NUPR2 MALL C18orf63 CETN3 PARP14 FCGBP ZNF621 SDCBP2 AKAP12 FBN2 GM2A MYBPC2 ERBIN CSRNP2 COX8A ABCF2 CENPB POLE4 GPATCH2L WFDC3 SRPRA MEIOB SQOR INHBA UTP15 DMTF1 SGSM3 MESD SELENOS TMEM63A PTGS2 ACOT2 PYM1 CRABP2 SRGN DUSP4 SLC34A2 HAPLN3 ADGRG6 CCND1 RWDD2A DCAF1 ADTRP BICRAL MIA3 YIF1B MUC5AC CTSE ZCCHC10 WASHC5 MXRA7 EBP NAXE PHLDB2 ATP5F1A MAOA DMBT1 ROBO4 SMIM11 MT-ND2 TEDC1 FAM3B PAGR1 B3GNT6 MT-CO3 SOCS2 SPOUT1 MEX3D NME2 GCLC CYP4F3 ABRAXAS1 LOXL2 CXCL14 TGFB2 CCL20 PMP22 GSTM1 MINDY2 CCDC186 CSRNP1 CHSY3 SLAMF7 ZNF777 SELENOK TSPAN19 RIPOR1 C14orf119 SLC4A4 PAXX BRD10 NLRC5 COCH DDX3X MUC21 MRPL48 NSD2 ZC3H11A NRDE2 SFTPC ENSA NBDY ZNF185 MPV17L2 ARHGEF17 GAS6 ABHD17C SPACA9 XDH GATD1 RNASEH2A CGAS NDUFA6 MAU2 TMEM131L GDPD3 GUCY1A1 BARX2 GMNN NR4A3 TMEM168 CHST6 SNX10 SDF2L1 METTL26 DEFB1 HES4 C6orf62 CCL28 PLAT LY6D SNCAIP DHFR MPHOSPH6 RNF207 MT-ATP8 CLPB FOLR1 S100A2 CAVIN2 NCBP3 FGFBP1 LTF OLR1 WASHC2C ANXA8L1 FAM174C ZBED11 PRDM1 CYP1A1 DHFR2 DOK2 AQP4 RPL36A EGLN2 MUC20 CCDC191 SMARCE1 ZUP1 ANO1 INTS11 CD74 GTF3C4 IMP3 NMI SELENOI CISH APOBEC3D SPRR3 SGO2 AR ABRAXAS2 LCOR GPSM3 MUC5B PGLYRP4 ANAPC16 S100A14 CD24 VPS26C TMEM178A MTFP1 AKR1C3 CBR1 SCGB3A2 ZNRF3 MFSD1 TUG1 C10orf143 CDCA4 CYP27A1 SPI1 TALDO1 DSC3 ANKRD22 SFTPA1 AREG SPINDOC NDUFB9 GUCY1B1 DUSP6 ARL5A EAF2 TMEM258 AKT1 ELOA CCZ1 NDUFAF8 ST6GALNAC2 CHI3L2 MKI67 KAZN ZNF275 TMTC2 FCER1G XKRX ALDOA ECPAS SLC25A37 SIRPB1 SDHAF3 ZBTB16 PSMB9 BPIFB2 UQCRQ TREX1 GRK2 RTL8B ITPR3 LTAP1 SRXN1 LCP1 GPR65 CD200R1 PLAUR LATS1 PABPN1 SFTPB NICOL1 RNASE4 MFAP4 IFITM1 TESC MCRIP1 NCAPH2 UHRF2 C8orf33 LMTK3 ROMO1 CRYBB2 HLA-E HLA-C HNRNPU CACTIN CD44 GJB4 TJP2 ANKRD37 IVL NDUFB1 TMEM250 FPR2 SYT7 UQCRHL PRUNE2 COLEC12 ANXA2 SNTN TSPAN11 MRC1 NMU KBTBD11 SUCLG1 DNAH10 RHBDL2 SELENOT LGALS3 ETFBKMT ELAPOR1 SVIL SLX1B ADH1C BLOC1S2 CRACR2B GRPEL1 AVPI1 UTP20 CLN3 ATP5MG TOP2A PER2 LYZ PRB1 UQCRC1 SLC33A1 COL5A1 ECI2 MICOS13 BAX GMFG FAAP20 TMPRSS11A HLA-A GALNT6 PLCXD2 DELE1 CFAP410 ACSL5 POLA2 PDZD2 TRIR CHURC1-FNTB CTSC MYEOV TNFRSF1B CLINT1 PIP PRICKLE4 HNF4G CSKMT HIPK3 NAPRT MYL12B MTX3 ST6GALNAC6 MNS1 MESP1 TUT7 TMEM267 SLC60A1 FOSB PINX1 GOLGA7B PLSCR4 GSTM4 USP14 C1S SNU13 PLPPR1 C12orf57 ABCA13 GLIS3 MRPL38 STARD9 CFAP65 HCAR3 CLBA1 IRF6 CRYM VIRMA RYBP AIMP2 TENT4A BAP1 DENND1B FGFR1 INHBB RIF1 HK1 SERPINB2 CABCOCO1 ARHGAP26 DNASE2 NUDT3 JPT2 PFKP PLPP2 ROCK1 ST18 TICAM1 ANXA1 PAK1IP1 TRAPPC5 PLAC8 FPR1 S100A9 DCLK1 POMC RGP1 GDE1 CKMT1B GSTM3 MED24 DCD C1QA SLK TF LAP3 NDUFS4 CRTAC1 ATP5PO SMPDL3A UBAP2L CYREN RTL6 QTRT2 CD52 AFAP1L2 DNASE2B JPT1 INTS14 NTN4 GALNT10 BUD23 RNF44 KRT5 LRRC26 SHLD1 PIP4P1 ST3GAL2 SERPINB13 RTL10 STRA6 SVIP ROGDI BCL9L MSLN ELK3 DHX38 HPF1 HOOK2 HLA-DPB1 GALNT12 LYPD3 PCOLCE2 COBL TRAF5 RETREG1 STMP1 ITGA10 PABPC1 RENBP TMED9 SHC2 VSIG4 TGM2 C3 TOGARAM2 VDR SFTPA2 PPAT RAMP2 ESS2 INO80B VMP1 INAVA CALML4 MTHFS APOC1 RIPOR2 SLC26A4 RNF8 CKMT1A FUOM NEDD9 IQCN NEXMIF CDK6 CFAP298 ORM1 IDH1 ZNF787 RTF2 SERINC5 CCDC80 ZFYVE9 CTSF POC1B SLC25A25 TRIM8 WHRN PSMC3IP COPS9 C1orf56 KMO HORMAD1 BICDL2 C8B SLC39A8 ANO7 PTCRA RCC1L LIMD2 CKLF PTGFRN OLA1 SHFL CSNK1E SRC DUOXA1 DUSP23 PLXNA3 NKAPD1 PLEKHA1 SINHCAF KLF6 CASTOR1 SLC9A2 ST6GAL1 SNRPD1 TMEM256 LIPE RAB10 SPTLC1 CCP110 MIA PTPA SLC16A3 LTB MTNAP1 ARPC1B CST1 RETREG2 PLXNC1 KRT4 MYORG KYAT1 FABP3 PIGR CHI3L1 MVK TGFBI C9orf78 IL1RN CES1 ANXA8 LSMEM1 H2AX FAM133B C5orf24 PGGHG MRM3 CXCL11 SELENOH ITGB2 PCLAF ERO1A KAZALD1 NRARP ZNF844 CALHM6 TMCC3 EPAS1 DMAC1 DNAH5 UQCC3 CAPN8 PET100 ANKRD16 MRPL53 CCDC9B EFHD1 AHSG TRAF1 AFG1L SDHD SMIM29 RAP1GAP TACC1 TENT5B HCK MCRIP2 CDH6 PIK3C2G TENT2 PARVG CIITA NICN1 SREK1IP1 RASGRP1 SYNCRIP MTLN CDKN1A CCNO KYAT3 SPRR1A STMN3 NCAPD2 MTIF3 RAB24 TENT5C PRDX1 ATP5PB CLCA2 MARCKSL1 GPX2 CARMIL1 FBH1 CST3 SLC6A14 ZNF607 ARHGAP23 MS4A8 C19orf25 SLC52A3 MRAP2 HMGN2 MELTF OGA ATP5MC3 TXN MYADM ALDH3A2 SCO2 TMEM263 WNT10A TBC1D3D PPL PIGP TYROBP DPP7 SFN ST14 IGSF6 EIF3C NDUFAF2 C19orf53 NOS2 TCF21 ZNF320 ARFGEF3 RPSA2 SLC7A1 NUP85 KDSR EIPR1 QKI SLC4A8 INKA2 NARS1 TFF3 LAPTM5 TMEM234 DAB2 DSP COL1A2 LZTR1 PDE4B HSD17B2 TSPYL2 HBB HBA1 BICRA STOX2 FTL MISP3 RIOX1 LXN ETV7 C1QB DMWD SLC29A4 GLRX BCLAF3 NOTCH3 ALOX5AP DAPL1 H3-3A KCTD14 BDNF NHERF2 NDUFB6 TEAD2 EIF4A1 ADGRF1 GRAMD2B POLR2J2 ARF5 PUM3 DEPP1 RAD54B SCEL HSPA14 MOSMO FGF12 CSF2RA FDFT1 CCDC32 NIPSNAP2 ITFG2 UGT1A9 METTL27 LIPA KIF22 ULK1 PMAIP1 BMP2 RAD50 TRMT9B MTCH2 DDX60 CAMP APOBEC3B SHLD2 SEM1 CD37 ZSWIM9 LRRC8A SAA4 PTPRC HSD17B13 RPL34 ELOC ELOVL6 ATP5F1C EFEMP2 SPATA32 CALML5 SCGB3A1 FGR C1orf116 CAVIN1 KCNAB2 TESMIN ZNF805 PATJ CEACAM5 CDC42EP5 BCAS2 CD40 HLA-DQA1 NECTIN2 HMOX1 DAB2IP ADAM9 TFPT COL18A1 SERPINB1 CEACAM21 CD163 RRM1 F2RL1 FAM110A CD14 ENTR1 HLA-F SPRR2A RBIS CYP2F1 BST2 MRPL35 KSR1 TNFAIP2 CHCHD10 HDHD5 SLC5A3 HP ZFP36L2 FKBP2 TAP1 C1orf122 EEF1AKMT1 KCNA3 SLC5A8 KRT24 TMOD3 ATP5MC1 TPSB2 CCDC6 ATP5PD COL6A3 C2CD4B HLA-DRB5 AFDN ENO1 ITGAX COA6 GHITM CD83 LLPH HSPA6 DOC2B ATP2A2 MRPS21 TMEM238L NTS CXCL6 GPR87 CHLSN DKK3 MMP24OS CST5 RALGDS HOPX MCUB HMGB3 CRISPLD1 PPM1N BTBD6 DET1 F11R ALOX15 CARD19 CENPU RBBP8 BTBD8 AGBL3 GIGYF1 HLA-DRB1 KDELR3 RIDA FABP4 CENPS TGFA BPIFB1 ABCG2 ITLN1 C1orf35 ATP5F1E UVSSA IGF2 JHY ROR1 GNG2 CELF2 CCDC144A MYO5C ZFPM1 TMA7 SELENON PLEKHG6 RTL8A LUM ECSCR DDX6 EMB ZKSCAN8 KRR1 ZNF445 GRHL3 ZMIZ2 ARMH3 DNAH12 AMOTL2 S100A10 NOL9 MT-ND1 C11orf58 C2orf92 CENPF LGALS7B CCDC57 MCEMP1 RPH3AL CHPF MIA2 FYB2 ZSWIM6 CLIP1 XPR1 C22orf39 IDH3B LIPH CEP170B ALDH1A3 PRB3 LKAAEAR1 MRPS14 PLS1 CCNB1 DSG3 PLPP3 ELOB SYF2 RMC1 NECTIN1 NBEAL2 UTP25 CHRFAM7A CFAP97 PRC1 PLP2 STXBP1 TAP2 SELENOP MUC6 PCSK6 RNF39 TIPE2 MAIP1 CENPX TRMT10A SPDL1 UFD1 ASB2 RSRP1 GPC4 RAMAC MS4A4A ATP5F1B SLC16A6 NTRK2 MT-ND3 XAB2 SLC25A5 SAMTOR SCIN TLNRD1 PRPH2 SMIM31 RAB31 NRDC ADH7 H2BC18 MBD2 COQ8A LYNX1 RTRAF LTC4S MRPL58 ASF1A CDCP1 RAB5IF TEPSIN WARS1 CD300C JARID2 SACK1E SF3B6 SMIM26 MYOF PCNX4 KAT14 CCDC192 LBH RPL31 NOP10 COXFA4L3 BPIFA1 PRB4 CD53 SARAF ATP6V0C CSF3 ITGB8 SNAI1 ARL4D GRK3 RMP64 NDNF PFKFB3 GCHFR TACSTD2 FUZ ARL11 PSMA6 CLCA1 CERS4 FYB1 ARPC2 TOMM70 EPHX1 MIGA1 DHRS9 CFAP300 S100A8 TERF2 RAB11FIP4 TXNRD1 DAG1 AP2A2 ANKRD36C VIM OXSM C18orf32 BRCC3 RILPL1 HMGA1 ARMC3 POLD4 DNAJC12 PEDS1-UBE2V1 THAP12 CRISP3 ATP5PF ATG101 PLCG2 SLC49A3 AOPEP UPK3BL1 EGR1 SIGLEC14 PHETA1 STIMATE FDX2 COG8 PGD MRPL22 ASPG SNCA NDUFA10 HBEGF FMC1 PDHA1 FGFRL1 PLAAT2 POLR2J3 RBM34 MUTYH MRTFB ALKAL1 PRAG1 SOX11 IKZF4 ARHGAP45 ATP5ME MICOS10 HLA-DQA2 ISG20 URGCP-MRPS24 HAPSTR1 SMIM30 TCEAL9 ARHGAP30 SAPCD2 PARP4 BEX3 CD36 MXD1 EDARADD PCDHAC1 HCLS1 SPAG16 SCUBE2 GATD3 PDGFRB SPINK5 CAV2 TCIM ULK4 PHETA2 CEP55 LHFPL6 LGALS7 PLS3 PRR4 ATP5MGL NPL AHCYL2 C1QC WFDC2 BIRC3 KMT5B RPL36 PDZD8 BRD1 PANX2 MORN5 ERRFI1 SLC25A3 HSD17B14 RETREG3 PTGIS IQANK1 TOP2B EEF1AKMT3 PCNX2 FKBP5 CYSRT1 ZBED6 NNMT EGFL6 SPART DCXR SLC4A5 OASL PLIN2 LST1 KRT13 ARLN GRAMD2A IMMP1L GPX1 NDUFA1 UPK1B ADISSP AZGP1 FETUB KCNJ15 IL32 NECTIN4 IL19 TMEM25 UPK3B PIP4P2 ARHGDIB VSIR DSG2 FRMD4A PRELID3B GON7 INTS6L TMEM87B CDK3 FSAF1 GNA11 MTA1 FCGR1A TYMP MINDY3 EIF6 C16orf89 DNAAF4 JCAD ABCG1 BMAL2 GPX3 TUT4 HAUS6 ADGRG1 ARHGAP4 ESM1 KLK7 NOPCHAP1 PRX COP1 PLPBP APEX1 PDE4C APOBEC3A ATP5F1D RPA3 CIBAR1 STAT1 SELENOM MIEN1 TOGARAM1 DHX35 COA3 CCDC120 ARL4C FAM184B C15orf40 PI3 DEFB4A GCLM CXCL8 MARF1 CD38 SPINK1 KRT6A AK1 BDH1 SERPINB10 DKK1 MMP7 MAT2A DHX33 TSPAN8 LNPK SCD GBP4 ITPKC RTL8C TNFSF9 EPHX3 HAVCR2 EEF1AKMT2 ZNF467 CXCR4 MRNIP RNASE1 MSR1 EDN1 EIF5AL1 PRR11 PTPRG FAM162A EDEM3 ODR4 EPOP CPA4 ARL5B ATXN7 TMEM176B LAD1 AQP3 MTREX SHISA2 ATP11A ATP5MK GALK2 ALDH1A1 MRPS33 KRT15 RANGRF ARFGAP1 INAFM1 RPP25L CYP51A1 IGFLR1 TMEM45A STATH NUDT2 BOLA2 HSPA1A CD86 FUT8 RXYLT1 STN1 NDRG2 TFEC CCND2 C6orf132 SAMD5 CLTRN WAS ZZZ3 AGRP MKKS MDFI GLIPR2 SORL1 ADA2 CTSV EPB41L1 LIN7B DLGAP5 E2F2

Column: mmc2.xlsx-Table_S5-Supplementary_Table_5_TFs_of_club_and_goblet_cells_in_steady_state
Genes (58): HIVEP1 PRDM1 FOXC1 CUX1 FOSB BATF HEY1 RBPJ HDAC2 KLF3 CHD2 GTF2B SMAD3 CHURC1 RCOR1 NFATC2 NFKB1 CREB3L1 FOXA1 DDIT3 SMARCC2 ELF2 ZNF429 HES6 ZNF148 HIF1A KDM5A ESRRA SMC3 TP53 FOXJ1 TFCP2L1 IRF2 MTF1 ZCCHC17 TF SP3 ZMIZ1 THRB RARB ZNF317 CREB3L4 HOXB2 MRPL1 HES1 ETS1 ISL1 HIVEP3 ZNF583 MAFB ZNF629 ZNF710 NFIX MEF2D SETBP1 ELF1 REL CEBPG

Column: mmc2.xlsx-Table_S5-Unnamed_1
Genes (1258): BIK SERPINB10 SRGAP3 FGF7 SRSF3 CRB3 PPIG DBN1 DGKI DCTN1 CPNE8 RSL1D1 LLPH IL4R EMP2 CHURC1 CYP1B1 GSTP1 PLEC CITED4 CLCF1 NACA2 CDKL5 RHOC GJB1 PSMB8 TAX1BP1 LEO1 FZD5 LGALS7B APOOL SLC30A9 ETF1 OGFRL1 NUFIP2 ARID4A PKN1 ATP1B1 CNN2 CCDC149 CWC25 PPIP5K1 PARP14 CDC20B CAVIN1 ACO2 SNRPD1 ELF2 G0S2 NOP16 STK38L TBC1D4 ANP32E SAMD9 SRSF4 OGA LARP7 CTBP2 TAF2 GFOD1 DEPP1 TUBA1B NRBP1 CLIC5 LPAR6 TFCP2L1 PAPSS2 TTLL10 CYP2A13 KYNU CD47 GCNT3 UBR5 TMPRSS11D PPA1 APC CSNK1A1 SUCLG1 GBP2 HIVEP3 SIK1 RAPGEFL1 ABHD11 PLA2G1B BTAF1 TSKU NUAK2 AKAP12 IRF2 SMAGP TUBB6 IQCK SMURF1 RB1CC1 FBXL17 SREK1 CDCA7L MIGA1 RPS6KA3 ZC3H12A ALDH1A1 HNRNPA1 C9orf152 RHOF OLA1 AHCTF1 BNIP3 IGF2BP3 PRSS23 SPINK5 YARS1 CCDC6 RC3H1 DYNLT1 BBX DLG1 WBP4 ING2 DNAH11 SFPQ ARL4A RPLP2 SDC1 MRPL1 BAZ1A P4HA2 PPP2CA DUSP5 CPE NME1-NME2 METTL5 ZMYM4 ANTXR2 PDXDC1 SCARA3 RBFOX2 ULK1 CCN2 TACC1 SLC39A14 ANKRD6 NXF1 CCT3 CDC42EP5 MAFB ADGRF1 ZNF586 TARS1 GJB3 WDR81 OAS1 MAPKAPK2 CES1 VSIR DYRK2 ALDH3A1 BRAF LHFPL7 SS18L1 GAPDH SYT8 FOXJ1 NASP ARMCX2 DNAJC10 RABEPK MOV10 ING3 RND3 DHX9 XAB2 YEATS2 IFI16 CFAP144 MAGT1 NUDT8 ERBB3 ZNF385B MAPRE2 CXCL16 KLK11 NAB2 MBP KRT80 TNIP2 ATP1B3 CLIC1 ANKRA2 CD24 HES1 PEDS1-UBE2V1 SLC12A9 DYNLL1 RPLP1 TRUB1 SGMS2 GAN TMEM51 KCTD20 SSPN MRTFB CREB3L4 ISG15 PPP4R1 FAM114A1 RAB3GAP2 KCTD11 MTIF3 HELLS ENC1 KPNA4 AMOTL2 SPECC1 PRDX1 LLGL2 ME1 CHD8 CYP2S1 APIP LIMS1 AMOT CLIC3 GLI3 FILIP1L MRPL35 HNRNPUL2 TRAPPC5 FXYD3 PLP2 HIPK3 SNRPE ZNF292 CWF19L2 EFHC1 GAPVD1 EPHX3 WLS CD2AP NUMA1 DGKH BNIP2 AKR1A1 PSMB10 ZDHHC13 BBS2 TSPYL1 PHACTR4 MGAT1 RIDA TSPO PIM1 SNX25 IDS TBC1D12 SMC6 NDUFS2 ATXN1 IGF1R CD164 ELOC UBAP1 DLG3 ZKSCAN1 OPTN NBEA KLK13 HDAC1 CEACAM6 CFAP276 UTP14A APP CARHSP1 ZMAT1 CYB5R4 YAP1 MTUS1 PSMA4 EEF1G GAA MCTP1 MUC20 TRIM38 RBMXL1 COTL1 CYP3A5 WFDC1 CDKN2A QTRT2 POLR2G MYOF IFIT2 RNF38 PDK3 OSGIN1 SLC39A8 CREB3L1 MGLL FGFR3 SLC6A8 CDKN2B ZNF644 SPG7 ABCA3 SAMD8 SMARCA2 TSLIG3B PCDH1 BRI3 TAP2 VCF1 COMMD8 PDLIM1 SPINT2 AKAP13 KRT15 CLEC2D METAP2 CCDC80 RPL18 APOL1 CIRBP MMP13 SYNCRIP NOP14 HEY1 ZFX SMARCD2 EIF4EBP2 PSMA2 PMM2 CHMP1B ATP5IF1 STRN3 UBD CYB5B CALCRL PSMA1 PSME1 PRKCA ASS1 VEZF1 AXL CLDN10 DMKN SACK1D CBR1 RAMP1 FBLN1 PTTG1 ASH1L MMP15 ADK NDUFA12 SH3YL1 SLC6A9 SLC20A1 LMAN1 ABCC5 ASRGL1 NAA15 MED12 ZFHX3 FTSJ3 KCTD1 ZCCHC14 CCDC146 CFDP1 NUB1 UBE2L6 MESD TXN RPL10A MRPS10 NSUN2 HK1 UNC13B PIP5K1B NIPAL1 SPAG9 DCP2 GADD45B OAS2 CDC42EP4 TJP2 CWF19L1 RACK1 C1orf21 EPHX1 CDK5RAP3 NEK10 LAYN NIBAN2 ZNF583 MTIF2 LDLRAD1 ZNF750 TFPT MTMR10 INHBB EIF4G1 RPL28 GGPS1 GAB2 FBLIM1 BTG3 TMEM53 PPP2R5A FBRSL1 TFPI2 TRIM24 DHX36 FAM120A PPP2R5C ITPKC PKP3 FHAD1 NEK6 ARHGAP30 IFI27 PTGER4 NPEPPS CTSD TNIP1 VAMP8 SNRPA COX6A1 EDARADD HOXB2 PHF1 VPS35 ENSA HNRNPM CCT2 RALY GCLC WAC SMC3 MARCKSL1 ATP6V1B1 TLCD4 FKBP1A CX3CL1 ITGA2 CCDC17 REEP3 TMEM190 CLDN3 MAL2 DR1 NME2 PSEN1 USP54 ADRB2 SLC29A1 SLC12A2 XAF1 RLF TMBIM6 PTAFR GTPBP4 PPA2 TOP1 RRM1 KRT4 RAB3IP SRD5A3 MIA2 FOXA1 CLPTM1L RBL2 LRRFIP2 MDFI MICALL1 NHSL1 ALOX15 ANXA2 NET1 RBP1 RBM27 RASA1 ARHGAP18 ANXA5 EIF4G2 LCN2 KCNE3 SPEF2 B3GNT3 WDR43 IRAG2 ASPG THRB GMNN BATF GPBP1 PTPRN2 PHACTR2 ZBTB7C FKBP8 TMEM54 PSMA3 ABCA5 CLCA4 ATP5F1A MLXIP S100A6 BRD3 KCNK6 HMBOX1 TGFB2 TBC1D15 KCNJ16 RARB MEIS1 SCEL PDP1 ARRB2 GCLM PSMA7 KCNS3 RPAP3 STK24 ITFG1 ARAP1 BMP2 NDUFS4 RBM8A PSCA LZTS2 SLC43A3 TPBG GPX1 RAB35 MFSD1 EPB41L1 SEC62 MVP MINK1 CKAP4 TCEA3 PWP1 MECOM MED25 SETBP1 S100A11 DYRK1B ABLIM1 SUPT6H KDM6B DCTN4 EPPK1 GRN ECHS1 TMEM40 RCC1 MTF1 PHLDA3 USP14 LAMC1 HYCC1 TIMP3 LYRM2 PRSS22 SIK2 ELF1 TRAPPC8 RPAP2 PDAP1 BID SYF2 NQO1 FAT1 PLEKHB1 DCTPP1 MALT1 WDFY1 FOXC1 LPGAT1 MAPK6 PRH1 USP43 MAP3K9 CCL20 MYADM RIN2 MAP3K13 TUBB2A SSX2IP CTNNA1 ATP5ME XPNPEP1 CKB RPS6KA4 VWA5A ATP5PO GDF15 WDR73 GALNT6 PSEN2 PABIR2 MUC1 SORBS1 PRKAR1A JAG1 LY6D ARRDC2 EIF3D CD9 PREB PTS ASF1A VPS45 GDPD3 C8orf34 FHDC1 FRMD4B COPS3 ZMAT2 ARG2 FLII STK10 NKIRAS2 MAP3K8 CDC14B CST1 CSTB ADH7 CCDC69 TSPAN6 ABCE1 RAB11A INTS4 PLEKHA6 GABPB2 COX7B RHBDF2 ASCC2 GSR POR NIPA2 ABHD5 RAP2B XPO6 SQLE MAGI3 NPTN PSMD1 CYB561 UFD1 RPS16 SLC10A3 PRPF6 CAPG PKIB MGST2 EEA1 SLC26A4 FBXL19 YTHDF2 RAB10 CALML5 FYB2 SUPT16H CCDC90B TSPAN1 PCGF3 EIF4E3 HIVEP1 LYNX1 HNRNPA1L2 SELENOP UBTD1 ROGDI HIF1A SEMA4C UNC93B1 STK35 ARMC9 B4GALT4 CCDC12 RAB7A NEK5 NCK1 RBPJ ZDHHC5 MAML2 TFAM IGFBP4 DDIT3 PRKAG2 GBP3 CFI MON2 WWC2 IL6 UBE2A LYPD2 PDCD4 GALNT5 SLC44A1 FKBP3 UBL3 KDM5A PPL FGGY H2AZ1 NEIL2 HES6 THRAP3 PDHB NUP205 CPT1A CTR9 CLEC16A TP53I11 THBS1 CMTM6 HMGB2 MAP7D1 SLC5A1 DHFR RNF19A MDN1 DLST FCHSD2 BTNL9 MX1 APOL6 HEXB CDH1 IRS2 MEF2D HSDL2 CBFB SUCLG2 PFN2 PTPN11 TMED2 POLE3 ITGA3 BAX NOP56 TOP2B PLS3 PYCARD NTS ARPC3 GCHFR TIMP1 RNASEH2B HEBP1 MTFR1 NBR1 CNKSR3 FCGBP ITM2B VAV3 RFC2 RPL35A CAV2 GCNT2 TRIB2 MRPS6 NCOA4 PSAP RCOR1 TMEM160 ISL1 NHS TMEM106B ORAI2 SGMS1 BDH1 SLC16A11 ATP6V0C IL1RN ARHGAP32 ARL4D PLAAT4 CXCL5 BAG1 SLC6A14 ATP2B1 TUG1 KRT7 SULT2B1 ACY3 RDX CCPG1 ADM SNX6 APEX1 PRKCB SMAD3 S100A16 GPI CPPED1 REL ME2 PDZK1IP1 MYO5B TRIM2 SERPINF2 YWHAQ ARL6IP1 ECHDC1 FLRT3 NDRG1 ZC3H6 CHMP1A NFIX ANXA4 NARS1 JPT1 TCIM GEN1 EPS8 XKR8 SPMIP6 USP46 RNF183 NECTIN2 PTPRS PLK2 LTV1 SOD1 AQP1 KISS1 DGKA DCLRE1C MAP4K4 KCNN4 TWF1 SAP130 IER5 RHBDL2 TBL1X REC8 EIF6 EPN3 SPATS2L ST3GAL4 KPNB1 BICDL2 RAN USP15 DHRS9 GSDMB PSMD2 GLUL SLC27A1 BACE1 XPO1 CST6 CAMSAP1 CA2 SYT17 SLC39A11 RPL5 CILK1 FNDC3B TMSB4X NFKB1 ZBTB2 DDX10 MT1X AHNAK2 COBLL1 ARF6 TENT5A STON2 ZMIZ1 VEZT TMSB10 SLMAP ELAPOR1 SRSF1 EHBP1L1 SET PERP ABI1 PALS1 PFKP TLE4 ZNF710 RPLP0 JUP CLTB LZTFL1 SLC2A1 KLK10 CCT6B XPA ANKRD29 SLC25A39 CUL2 HELB CSTA FNTA VSIG4 ZNF185 SLBP TMEM92 FTSJ1 STT3A TTC1 PNPLA8 FUBP1 ERBIN STARD10 EPB41L5 DENND10 ODAM CEBPG HNRNPK VSIG2 ITPRIPL2 SGPP2 ALDOA ARPC5L CFLAR GUF1 TMBIM4 BLTP2 FAM20A TRIP10 GSN PSD3 ST14 VPS33A THOC2 PTN HNRNPA3 KLF3 GNAS SACK1E PRPS2 HMGA1 SRSF2 TOX TNS4 CDH12 MMP7 LASP1 CHPT1 SPTY2D1 IWS1 NECTIN4 LIAS ITGB4 MYO1B CHAF1A GNE COLEC12 PAF1 THSD4 PKP4 EGLN3 KRT17 NAPG PIK3R3 DNAJC3 ERBB4 NFATC2 CAPZA1 TMEM231 PRDM1 PSMB6 PDHA1 CDHR3 RPRM LIMA1 ARL4C UGP2 CYC1 PDLIM4 SNCG CUX1 UCP2 LGALS7 GNL3L ACOXL SIAH2 LPCAT4 HOMER1 NUPR1 BEX3 HSPA1A KATNIP SULF2 HSPB8 FOSB LOXL4 PLEKHM3 DDX60 SLCO3A1 FUS PRPF40A RBM28 PKP1 SMPD3 FA2H RBM47 TRIM52 PPP1CB FILIP1 CGNL1 RHOV AFF4 DNAJC12 PXDN IL19 HTATSF1 EGFL6 DSG2 STEAP1 USP3 PDIA5 ENO1 SQOR TJP1 NDST1 ACAP2 CNTD1 FXYD5 RGS1 NAP1L4 SGTA PGD SMNDC1 NF2 SPATS2 KRTCAP2 DNAJC27 PRDM8 SPARCL1 CAPN8 ATP5MC3 MCCC1 NR3C2 STK39 ALDH1L1 TMEM41B POLB RPL4 HPS3 TLCD2 LY6E ZC3HAV1 CLCN7 GJB5 MAP1LC3B PLSCR1 RRP8 CARMIL1 NTN4 DMRTA2 PLAU CHD2 RO60 PPM1D PLEKHA2 LNX2 CAPN1 PTTG1IP PRMT3 PROM2 CAVIN2 TXNDC17 TAOK1 GTF2I GPR155 ANP32B MBD2 SBDS RARRES1 CHP2 ZNF317 C1R RNASEK GNLY TNFAIP3 S100P ZNF629 RPS9 ATP5F1B EHMT2 MAP3K5 ATP5F1E CXXC5 PISD PLEKHG1 POMC ALDH3A2 MCTS1 S100A8 ARNT2 THOC3 NRGN ACIN1 DNAJB9 ATAD2 YWHAG GDE1 CBX6 MINDY2 UBE2Z RPL8 SANBR GNG12 PLEKHA7 ID3 IGFBP2 CYP24A1 CLDN12 MEIS2 RPS7 PDIA3 HDAC2 NR4A2 TCIRG1 HNRNPA0 RAB5IF AKR1C2 RPL13A ERP29 PLK3 LUC7L3 ZC3H15 ATOX1 FH GTF2B P2RY2 YWHAH PDCD10 ESF1 ELOB ZNF148 TP53 RARS1 TOM1L1 SSRP1 STRA6 CHPF B3GNT5 OVOL1 LUZP1 HBB SP3 RNF214 TSPAN3 FAM168B SLC66A3 AMBRA1 H4C11 HDAC6 H1-2 CDC42 TCEAL9 RPGR LYPD3 STAU2 ARL1 KDR FAM184A SLC45A3 AP3B1 B4GALT5 TGM2 RPF2 CTSZ RBM39 CEP70 TPPP3 N4BP1 DNAJB6 IL17RA SCD5 LRRN1 ASCC3 PTPRG GTF2F2 CYP26A1 ESRRA EFEMP1 CRABP2 COPS9 UBR4 SH3PXD2A EIF2AK2 ECE1 CDK13 WNK1 LYST UROS ETS1 NDUFA9 TUFM GJB2 GPR87 OXSR1 BOK CAPN7 INO80 SMCHD1 PSMD7 SERPINB11 LAD1 REV1 MMP28 SAT1 SNRNP70 CCDC107 SNTN ATP6V0A4 CDKN1A ARAP2 TNFRSF18 JAK1 DNMT3A CENPW TXNRD1 PLS1 ARHGAP5 SDCBP2 RPS5 HIPK1 YOD1 DUSP23 LMO4 MIA SNCA MDM2 IRGQ PCSK1N NT5C2 TOB1 TPM1 DAAM1 KRT24 ENAH TMTC3 PIGF CALM1 FST ZNF518A DENND2C TRNP1 MRPS17 BEST1 CLDN7 SERPINB2 SCIN DNAJB4 DAB2 PHACTR3 SFN HMGB1 ENTPD5
